Paper: PMC12397405
Source: Rummagene, which extracts columns of genes from supplementary tables. Genes are given as human symbols even where the study used another organism, and not in the table's order.

Column: 42003_2025_Article_8738.nxml-Table_1-Gene
Genes (7): AAMDC B3GAT1 BCL7A COMMD10 LTK NIF3L1 NTAQ1

Column: 42003_2025_8738_MOESM4_ESM.xlsx-Supplementary_Data_1-HUGO
Genes (447): AAMDC ACE ACP1 ACP6 ADA2 ADAM23 ADAMTS5 ADGRD1 ADGRF5 AFAP1L2 AGXT AHSG AKR1C4 ALDH5A1 ALPP AMIGO1 ANG ANGPTL1 ANXA2 AOC1 AOC3 APOA5 APOL1 APOL2 APOL3 ARL2 ART4 ASAP2 ASIP B3GAT1 B3GNT8 BCDIN3D BCL7A BOLA1 BST1 BTD BTN3A2 C1QTNF1 C1QTNF9 C1S C7 C8G CA6 CAMK1 CBLN1 CBR3 CCL14 CCL15 CCL16 CCL18 CCL3 CCL8 CD109 CD209 CD27 CD300A CD33 CD46 CD5L CD7 CDH11 CDH20 CES3 CFHR1 CFHR2 CFHR4 CHI3L1 CHIT1 CHST11 CLEC12A CLEC4C CLPS CLPSL1 CNTN2 CNTN5 CNTNAP2 COA4 COL2A1 COL6A1 COL6A2 COLEC11 COMMD10 COPS7B CPA4 CPB2 CPN2 CPNE1 CPPED1 CPXM1 CR1 CRELD1 CRHBP CRIP1 CRIPTO CRISP2 CRYZ CSF2RB CST5 CST7 CSTB CTF1 CTNNA1 CTRB2 CTSC CTSH CXCL1 CYP2C19 DAP DCC DECR2 DEFA3 DEFB1 DEPP1 DHFR DLL3 DNAJC30 DPEP1 DPP7 DSG4 EBI3 ECI2 ECM1 EMC4 ENPP5 ENPP7 ENTPD5 EPHA1 ERAP1 ERAP2 ETV7 F13B F7 FABP2 FADD FAM174A FAM177A1 FAM3D FCGR2A FCGR2B FCGR3A FCN1 FCN2 FCRL3 FCRL4 FGL1 FKBP6 FKBP7 FLRT3 FLT4 FN3K FOLR3 FOXO1 FREM1 FUCA1 FUT3 FUT5 GALNT14 GALNT4 GCA GDF15 GEM GEMIN7 GIMAP4 GLCE GLT8D1 GMPR GNLY GNPTG GOLM1 GP6 GPC1 GPC5 GPR37 GPX7 GREM1 GRN GSTM1 GSTM3 GSTM4 GSTO1 GSTT1 GSTZ1 GTF2E2 GZMB H6PD HAAO HAVCR2 HBB HBZ HERC5 HGFAC HLA-C HLA-DQA2 HMGN1 HNRNPM HP HPX HRG HS2ST1 HSDL2 HSP90B1 HSPB1 ICAM1 ICAM5 ICOSLG IDUA IFNAR1 IGF2R IGFBP7 IL16 IL17RA IL17RD IL18R1 IL19 IL1RAP IL26 IL27RA IL33R IL3RA IL6R INHBC ISG15 ITIH1 ITIH2 ITPA JAML KIAA1549L KIR2DL5A KLB KLHL40 KLK10 KLK11 KLKB1 KNG1 KYNU LAMC2 LBP LCT LECT2 LEFTY2 LEPR LGALS3 LHCGR LILRA3 LILRA6 LILRB1 LILRB2 LILRB5 LIPN LRFN4 LRIG1 LRP11 LRP1B LRP4 LRRN1 LTK LY75 LYZ MAN2B2 MANBA MANEA MANSC4 MAPKAPK5 MATN3 MBD1 MBL2 MDGA1 MGAT3 MGMT MIA MICA MICB MICOS10 MMAB MMP12 MMP8 MREG MSMB MST1 MTRF1L MX1 MYCT1 MYL7 NAAA NAGK NAGLU NCALD NDUFS4 NECTIN1 NEFL NFASC NIF3L1 NMRAL1 NQO1 NQO2 NRXN1 NTAQ1 NTNG1 NUDT14 NUDT2 NXT1 OAF OGN OLFM2 OTOR PAM PCDH10 PCDH12 PCDHGA1 PCDHGC3 PCSK1 PCSK7 PCYOX1 PDE6H PDGFRB PDIA5 PENK PGP PILRA PIP PIR PLA2G2A PLA2R1 PLEKHA7 PLTP PLXNB2 PNLIPRP2 POFUT1 POFUT3 PPP2R5D PRKRA PROC PROCR PRRX1 PRSS27 PRSS3 PRSS57 PRTN3 PSG3 PSG4 PSG5 PTGFRN PTGR1 PZP QSOX1 QSOX2 RAET1L RAG1 RCAN3 RET RMDN1 RNASE6 RNPEP ROBO4 RPN1 RPS6KA1 RPS6KB1 RTN1 S100A13 S100A8 SAA1 SAA4 SAR1B SCARF1 SCN3B SCPEP1 SCRN3 SDCBP2 SDF2 SELE SEMA3E SEMA5A SEMA5B SEMA6D SEMG1 SEPTIN10 SERPINA10 SERPINA12 SERPINA4 SERPINE2 SERPING1 SFTPD SH3PXD2B SHMT1 SIGIRR SIGLEC11 SIGLEC12 SIGLEC14 SIGLEC5 SIGLEC6 SIGLEC9 SIRPA SIRPB1 SIRPG SIRT2 SLAMF7 SLC35G2 SLC6A14 SLITRK3 SOCS3 SPARCL1 SPATA20 SPATA46 SPC25 SPINK6 SPINT2 SPOCK3 ST3GAL6 SULT1A1 SWAP70 TAPBP TAPBPL TBCA TCN2 TESC TEX29 TGFBI THEM4 THRB THSD1 TIE1 TIMM13 TIMP3 TLR3 TMEM190 TMPRSS6 TNC TP53I3 TPSAB1 TPSB2 TREM2 TRIM5 TST TSTD1 TTC9 TXNDC12 TXNL4A UBE4A UGT1A1 UGT2B15 USP12 VNN2 VSIR VSTM1 VTN WFIKKN2 WNT10B

Column: 42003_2025_8738_MOESM4_ESM.xlsx-Supplementary_Data_1-Overlapped_Gene
Genes (220): ABO ACE ACP6 ADA2 ADAM23 ADGRD1 ADGRF5 AFAP1L2 AGRN AHSG AMIGO1 ANXA2 AOC1 AOC2 APOB APOE APOL1 APOL3 B3GAT1 B3GNT8 BOLA1 BST1 BTN3A2 BUD13 C1S C3 C8A C8B CA6 CCL16 CCL18 CCL8 CD109 CD300A CD33 CDH11 CFB CFH CFHR2 CFLAR CHIT1 CHST11 CLEC12A CNTN2 CNTN5 COL6A1 COL6A2 COLQ CORO7 CPA4 CPN2 CPNE3 CPPED1 CR1 CRISP2 CSF2RB CTSH CYP2C9 DOP1B DPEP1 EBI3 EDEM2 EPHA1 ERAP1 F5 F7 FAM177A1 FCGR2A FCGR2B FCN2 FCRL1 FCRL3 FCRL4 FGFRL1 FGL1 FKBP7 FN3K FREM1 FUT2 FUT5 GALNT14 GCA GIMAP6 GIN1 GLCE GMPR GPC1 GPC5 GSTM2 GSTO1 GSTZ1 H6PD HAVCR2 HBZ HGFAC HLA-C HRG HSP90B1 ICAM5 ICOSLG IGF2R IGFBP7 IL16 IL17RA IL17RD IL1RAP IL27RA IL6R INHBC INTS4 ISG15 ITGA4 ITIH1 ITIH2 JAML KCNT2 KLB KLK11 KLKB1 LBP LILRB2 LILRB5 LIN52 LIPF LIPN LNPEP LRP11 LRRC2 MAN2B2 MATN3 MBL2 MCM6 MDGA1 MGMT MS4A4E MST1 MTRF1L MX1 NAAA NAGK NFASC NQO2 NTAQ1 PASK PC PCMT1 PCYOX1 PDGFRB PDIA5 PFDN6 PGLYRP2 PGP PIGU PILRA PIP PLA2G2A PLA2R1 PLEKHA7 PLXNB2 PNLIPRP2 POC1B POFUT1 POFUT3 PON1 PPP4R4 PRSS57 PSG5 PTGFRN QSOX1 RAB11FIP3 RAET1L RNF123 RPAP1 RUVBL2 S100Z SAA1 SAA2-SAA4 SARM1 SCARF1 SCN3B SDCBP2 SEMA5A SEMA5B SERPINA5 SERPINE2 SERPING1 SH3YL1 SIDT2 SIGLEC11 SIGLEC12 SIGLEC6 SIGLEC9 SIRPA SLAMF7 SLC44A4 SLC4A11 SLC9B1 SLITRK3 SNRPA SPARCL1 SPATA20 SPOCK3 SWAP70 SYN3 TAPBPL TCN2 TESC TGFBI TIE1 TNC TOMM40 TRAF2 TXNL4B UBAP1 UBAP2 UNKL VSTM1 VWF YJU2 ZBTB41

Column: 42003_2025_8738_MOESM4_ESM.xlsx-Supplementary_Data_1-Nearest_Upstream_Gene
Genes (64): ADGRG6 APOE APOL4 ARL14EPL AZU1 C6 CAMKV CCDC71 CCL23 CELSR2 CHI3L1 CLEC4C COIL CST2 CSTB CTRB2 CTSC CXCL1 CYB5B DEFA4 EDDM3B F13B FAM168A FKBP1B GDF15 GNLY HIPK3 HRG IFNAR1 IL11 IL18R1 IL27 ITIH1 KIF1A KLK10 KYNU LAMC1 LECT2 LEPR MANSC4 MAPK1IP1L MARCOL MBL2 MLXIPL MMP3 MYBPH OLFM2 PLTP PRMT6 RPS7 SCG5 SEMA3E SERPINA12 SERPING1 SH3PXD2B SHMT1 TCN2 THEM4 TLR3 TPSAB1 TPSG1 TRIM29 TRPC4AP TYW3

Column: 42003_2025_8738_MOESM4_ESM.xlsx-Supplementary_Data_1-Nearest_Downstream_Gene
Genes (59): AGXT APOC1 APOL2 ARHGAP15 ASPM CCL18 CD7 CHI3L1 CHIT1 CLPSL2 COL5A3 COLEC11 CPN2 CPXM1 CST5 CST7 CTRB1 EDEM2 ENPP7 EVPLL F5 FAM149A GPX7 HSPB1 IFNGR2 ITIH3 KLHDC8B KLK11 LAMC2 LGALS3 LILRA2 LRRC25 LYZ MICB MMP12 MSMB NANOGNB NFAT5 NTNG1 NUPR1 OAF PCIF1 PLCXD3 PRTN3 PSRC1 RNASE4 RNASE6 SCPEP1 SEMA6D SERPINA4 SF3B6 SLC35E4 SPINK13 TGFBI TMEM190 TOB1 TPSB2 TPSD1 VPS37D

Column: 42003_2025_8738_MOESM4_ESM.xlsx-Supplementary_Data_2-HUGO
Genes (331): AAMDC ACE ACP1 ACP6 ADA2 ADAM23 ADAMTS5 ADGRD1 ADGRF5 AFAP1L2 AGXT AHSG AKR1C4 ALPP AMIGO1 ANG ANGPTL1 ANXA2 AOC1 AOC3 APOA5 APOL1 APOL2 APOL3 ART4 ASIP B3GAT1 B3GNT8 BCL7A BOLA1 BST1 BTD BTN3A2 C1QTNF9 C1S C7 C8G CA6 CBLN1 CBR3 CCL14 CCL15 CCL16 CCL18 CCL3 CCL8 CD109 CD300A CD33 CD46 CD5L CD7 CDH11 CFHR1 CFHR2 CFHR4 CHI3L1 CHIT1 CHST11 CLEC12A CLEC4C CLPS CNTN2 CNTN5 CNTNAP2 COA4 COL2A1 COL6A1 COL6A2 COLEC11 COMMD10 CPA4 CPB2 CPN2 CPNE1 CPPED1 CPXM1 CR1 CRELD1 CRHBP CRIPTO CRISP2 CRYZ CSF2RB CST5 CST7 CSTB CTRB2 CTSC CTSH CXCL1 CYP2C19 DCC DECR2 DEFA3 DEFB1 DNAJC30 DPEP1 DPP7 EBI3 ECI2 ECM1 ENPP5 ENPP7 ENTPD5 EPHA1 ERAP1 ERAP2 F13B F7 FABP2 FAM177A1 FCGR2A FCGR2B FCGR3A FCN1 FCN2 FCRL3 FCRL4 FGL1 FKBP7 FLRT3 FN3K FOLR3 FREM1 FUT3 FUT5 GALNT14 GALNT4 GCA GDF15 GIMAP4 GLCE GMPR GNLY GNPTG GP6 GPC1 GPC5 GPR37 GPX7 GREM1 GSTM1 GSTM3 GSTM4 GSTO1 GSTT1 GSTZ1 GZMB H6PD HAVCR2 HBZ HGFAC HLA-C HLA-DQA2 HP HRG HSDL2 HSP90B1 HSPB1 ICAM1 ICAM5 ICOSLG IDUA IFNAR1 IGF2R IGFBP7 IL16 IL17RA IL17RD IL18R1 IL1RAP IL27RA IL33R IL6R INHBC ISG15 ITIH1 ITIH2 ITPA JAML KIAA1549L KIR2DL5A KLB KLK10 KLK11 KLKB1 KYNU LAMC2 LBP LCT LECT2 LEFTY2 LEPR LGALS3 LILRA3 LILRA6 LILRB1 LILRB2 LILRB5 LIPN LRFN4 LRIG1 LRP11 LRP4 LTK LY75 LYZ MAN2B2 MANBA MANEA MANSC4 MATN3 MBL2 MDGA1 MGMT MIA MICA MICB MMAB MMP12 MST1 MTRF1L MX1 NAAA NAGK NFASC NIF3L1 NMRAL1 NQO1 NQO2 NTAQ1 NTNG1 NUDT2 OAF OGN OLFM2 PAM PCSK1 PCSK7 PCYOX1 PDGFRB PDIA5 PENK PGP PILRA PIP PLA2G2A PLA2R1 PLEKHA7 PLTP PLXNB2 PNLIPRP2 POFUT1 POFUT3 PROCR PRRX1 PRSS3 PRSS57 PRTN3 PSG3 PSG4 PSG5 PTGFRN PTGR1 PZP QSOX1 RAET1L RET RMDN1 RNASE6 RNPEP SAA1 SAA4 SCARF1 SCN3B SCPEP1 SDCBP2 SDF2 SEMA3E SEMA5A SEMA5B SEMA6D SERPINA10 SERPINA12 SERPINA4 SERPINE2 SERPING1 SFTPD SH3PXD2B SHMT1 SIGLEC11 SIGLEC12 SIGLEC14 SIGLEC5 SIGLEC6 SIGLEC9 SIRPA SIRPB1 SIRPG SLAMF7 SLITRK3 SPARCL1 SPATA20 SPINK6 SPINT2 SPOCK3 ST3GAL6 SULT1A1 SWAP70 TAPBP TAPBPL TCN2 TESC TGFBI THEM4 TIE1 TIMP3 TLR3 TMEM190 TNC TP53I3 TPSAB1 TPSB2 TSTD1 UGT1A1 VNN2 VSIR VSTM1 VTN WFIKKN2

Column: 42003_2025_8738_MOESM4_ESM.xlsx-Supplementary_Data_4-Multi-target_Olink
Genes (16): CKMT1A CKMT1B DEFA1 DEFA1B DEFB4A DEFB4B EBI3 FUT3 FUT5 IL12A IL12B IL27 LGALS7 LGALS7B MICA MICB

Column: 42003_2025_8738_MOESM4_ESM.xlsx-Supplementary_Data_5-MR_Exposure; 42003_2025_8738_MOESM4_ESM.xlsx-Supplementary_Data_6-HUGO
Genes (15): AAMDC B3GAT1 BCL7A COMMD10 CYP2C19 FN3K GALNT4 GIMAP4 LRFN4 LTK NIF3L1 NTAQ1 PROCR PRRX1 SCPEP1

Column: 42003_2025_8738_MOESM4_ESM.xlsx-Supplementary_Data_8-Gene_name; 42003_2025_8738_MOESM4_ESM.xlsx-Supplementary_Data_10-Exposure
Genes (13): AAMDC B3GAT1 BCL7A COMMD10 CYP2C19 GALNT4 GIMAP4 LRFN4 LTK NIF3L1 NTAQ1 PROCR SCPEP1

Column: 42003_2025_8738_MOESM4_ESM.xlsx-Supplementary_Data_14-Gene_name
Genes (11): AAMDC B3GAT1 BCL7A COMMD10 GALNT4 GIMAP4 LRFN4 NIF3L1 NTAQ1 PROCR SCPEP1
